Paper: PMC8127622
Gene lists read by software from the paper's tables and supplementary files (Rummagene). Names were converted to human gene symbols, whatever the organism studied; row order is not kept.

Column: v1.xml-Table_2-Breast_Cancer_Predisposition_Gene1_2_7
Genes (10): ATM, BARD1, BRCA1, BRCA2, CDH1, CHEK2, PALB2, PTEN, RAD51C, RAD51D

Column: v1.xml-Table_3-Breast_Cancer_Predisposition_Gene
Genes (9): ATM, BRCA1, BRCA2, CDH1, CHEK2, PALB2, PTEN, RAD51C, RAD51D
